Gene lists read by software from the paper's tables and supplementary files (Rummagene). Names were converted to human gene symbols, whatever the organism studied; row order is not kept.

Genes (8): SPP1 GAPDH GNAI1 VIP CCL28 RETNLB STC1 CHP2
Column: fcell-10-813043.nxml--Genes
Caption: (Merlan Roche, France) to measure gene expression. The qRT-PCR primer sequences are provided in **Table 1**  The primers of genesCCL28GNAI1STC1SPP1VIPCHP2RETNLBGAPDH

Paper: PMC8893267
